Paper: PMC3136158
Gene lists read by software from the paper's tables and supplementary files (Rummagene). Names were converted to human gene symbols, whatever the organism studied; row order is not kept.

Column: JOBES2011-180729.nxml--Nearby_gene
Caption: individual variants and BMI at age 20 years in EPIC-Norfolk women are shown in **Table 2**  Associations between individual BMI-increasing variants and BMI at age 20 years in 8,156 EPIC-Norfolk womenSEC16BTMEM18FTOFAIM2BDNFMC4RGNPDA2SH2B1NEGR1ETV5MTCH2KCTD15
Genes (12): BDNF, ETV5, FAIM2, FTO, GNPDA2, KCTD15, MC4R, MTCH2, NEGR1, SEC16B, SH2B1, TMEM18
